Gene lists read by software from the paper's tables and supplementary files (Rummagene). Names were converted to human gene symbols, whatever the organism studied; row order is not kept.

Genes (6): MIF, PAX6, MYCN, HES5, TCEAL1, CHD7
Column: 13041_2016_275_MOESM1_ESM.docx-1-Target

Paper: PMC5154087
